Source: Rummagene, which extracts columns of genes from supplementary tables. Genes are given as human symbols even where the study used another organism, and not in the table's order.

Genes (36): SWI5, SGO2, TP63, FANCM, FANCA, NUP107, EXO1, WDR62, PSMC3IP, MSH5, FANCL, HELQ, MND1, FANCI, REC8, PRIM1, POF1B, HFM1, HSF2BP, SMC1B, SYCP2L, STAG3, MEIOB, MSH4, ZSWIM7, SYCE1, ATM, DMC1, LLGL1, NBN, MSH6, SPIDR, ERCC6, UIMC1, BOD1L1, RAD51
Column: genes-15-00333.nxml-Table_1-Gene

Paper: PMC10970702
